Gene lists read by software from the paper's tables and supplementary files (Rummagene). Names were converted to human gene symbols, whatever the organism studied; row order is not kept.

Genes (6): PAPSS2 ATP2C2 FAM111B UST SYNDIG1 MCEMP1
Column: tcr-14-08-4662.nxml-Table_1-Genes

Paper: PMC12432675
